Gene lists read by software from the paper's tables and supplementary files (Rummagene). Names were converted to human gene symbols, whatever the organism studied; row order is not kept.

Genes (25): GRIA2, PCSK1, GOLT1A, CAPN6, EPHA10, CDC42BPG, PHYHIP, SLC25A18, SLC22A11, NRGN, VAX1, MMP3, HSD11B1, NPW, PCSK2, PYY, FGG, GPR88, ALX4, KLHDC8A, KNDC1, GATA4, LRRC71, CD164L2, GSTA1
Column: pone.0008768.s007.doc-0-A_Genes_exclusively_expressed_in_SFT_1
Caption: the opposite. We performed this analysis separately on both the 3SEQ-frozen and 3SEQ-FFPET data (**Table S5**)  Genes expressed exclusively (or almost exclusively) in DTF or SFT. This list presents the 44 genes identified as exclusively (or almost exclusively) expressed in SFT (A) or DTF (B) in the analysis of the 3SEQ data. The criteria for inclusion on this list was the gene must show at least 100 reads across the DTF or SFT samples and be expressed exclusively in DTF or SFT or show at least 100 fold increased expression in DTF or SFT.(0.07 MB DOC)  Click here for additional data file

Genes (14): SFRP2, NKAIN4, LRRC15, MYH7, CHST6, SDC1, MB, COX6A2, TNNT1, TNNI1, ACAN, POSTN, KLK4, CTHRC1
Column: pone.0008768.s007.doc-1-B_Genes_exclusively_expressed_in_DTF_1

Paper: PMC2808244
